Paper: PMC4257764
Gene lists read by software from the paper's tables and supplementary files (Rummagene). Names were converted to human gene symbols, whatever the organism studied; row order is not kept.

Column: iid30002-0193.nxml--Gene
Caption: allergic sensitization to house dust mites, as determined by positive specific IgE for dermatophygoides (Table**5**)  Association between genotyped single gene polymorphisms and house dust mite sensitizationSensitized (N = 99)JAK2MAML1NOD1FCER2GATA3CD40IL5RAHLA-DPB1
Genes (8): CD40, FCER2, GATA3, HLA-DPB1, IL5RA, JAK2, MAML1, NOD1
